Gene lists read by software from the paper's tables and supplementary files (Rummagene). Names were converted to human gene symbols, whatever the organism studied; row order is not kept.

Genes (6): BAG6 C6orf47 CLIC1 GPANK1 MSH5 PRB3
Column: mmc1.docx-15-K8_group; mmc1.docx-16-Unnamed_0

Paper: PMC12793797
